Paper: PMC3598075
Source: Rummagene, which extracts columns of genes from supplementary tables. Genes are given as human symbols even where the study used another organism, and not in the table's order.

Column: emmm0005-0332.nxml--Gene
Caption: mutations in mitochondrial ARSs are associated with a wider variety of syndromes and diseases (**Table 1**)  Compilation of mitochondrial ARS-derived genetic mutations and their connections to human diseasesAARS2DARS2EARS2FARS2HARS2MARS2RARS2SARS2YARS2
Genes (9): AARS2, DARS2, EARS2, FARS2, HARS2, MARS2, RARS2, SARS2, YARS2
